Paper: PMC8153980
Gene lists read by software from the paper's tables and supplementary files (Rummagene). Names were converted to human gene symbols, whatever the organism studied; row order is not kept.

Column: ao0c06152.nxml--Unnamed_0
Caption: the ligand becomes almost shielded by the amino acid residues in the former protein (**Table 7**)  Change in the ASA (Å) of Different Atoms of Ligand 4-AC in Both Complexes of BSA and HSAatom no.C1C2C3C4C5C6O10C7C8C9N12N13N14O11
Genes (8): C2, C3, C4A, C5, C6, C7, C9, SSNA1
